Paper: PMC10215973
Source: Rummagene, which extracts columns of genes from supplementary tables. Genes are given as human symbols even where the study used another organism, and not in the table's order.

Column: LSA-2022-01695_TableS1.xlsx-1_Drosophila_Orthologs-Unnamed_1
Genes (1976): A4GALT, A4GNT, AADAT, AARS1, AARS2, AASDH, AASDHPPT, AASS, ABAT, ABCA1, ABCB11, ABCB4, ABCB6, ABCC1, ABCC11, ABCC2, ABCC3, ABCC4, ABCC5, ABCD1, ABCG1, ABCG5, ABCG8, ABHD12, ABHD14A-ACY1, ABHD5, ABHD6, ABTB2, ACAA2, ACACB, ACAD9, ACADM, ACADS, ACADSB, ACADVL, ACAT1, ACAT2, ACE, ACE2, ACER1, ACER2, ACER3, ACHE, ACLY, ACO1, ACO2, ACOT13, ACOT9, ACOX1, ACOX2, ACOX3, ACP1, ACP2, ACP3, ACP4, ACP6, ACP7, ACSBG1, ACSBG2, ACSF2, ACSF3, ACSL1, ACSL3, ACSL4, ACSL5, ACSL6, ACSS1, ACSS2, ACSS3, ACY1, ACYP1, ACYP2, ADA, ADA2, ADCY1, ADCY2, ADCY3, ADCY4, ADCY5, ADCY6, ADCY7, ADCY8, ADCY9, ADH1A, ADH1B, ADH1C, ADH4, ADH5, ADH6, ADH7, ADHFE1, ADI1, ADK, ADO, ADPGK, ADSL, ADSS1, ADSS2, AFMID, AGA, AGK, AGL, AGPAT1, AGPAT2, AGPAT3, AGPAT4, AGPAT5, AGPS, AGXT, AGXT2, AHCY, AHCYL1, AHCYL2, AK1, AK2, AK3, AK4, AK5, AK6, AK8, AKR1A1, AKR1B1, AKR1B10, AKR1B15, AKR1C1, AKR1C2, AKR1C3, AKR1C4, AKR1D1, AKR7A2, AKR7A3, ALAD, ALAS1, ALAS2, ALDH18A1, ALDH1A1, ALDH1A2, ALDH1A3, ALDH1B1, ALDH1L1, ALDH1L2, ALDH2, ALDH3A1, ALDH3A2, ALDH3B1, ALDH3B2, ALDH4A1, ALDH5A1, ALDH6A1, ALDH7A1, ALDH9A1, ALDOA, ALDOB, ALDOC, ALG1L2, ALG5, ALKBH8, ALPG, ALPI, ALPL, ALPP, AMACR, AMD1, AMDHD2, AMPD1, AMPD2, AMPD3, AMT, AMY1A, AMY1B, AMY1C, AMY2A, AMY2B, ANPEP, ANXA3, AOX1, AP1G1, APIP, APRT, AQP1, AQP10, AQP2, AQP3, AQP4, AQP5, AQP6, AQP7, AQP8, AQP9, ARCN1, ARG1, ARG2, ARID4B, ARSA, ARSB, ARSL, ASAH2, ASH1L, ASL, ASNS, ASPG, ASRGL1, ASS1, ATG9B, ATIC, ATP12A, ATP1A1, ATP1A2, ATP1A3, ATP1A4, ATP1B1, ATP1B2, ATP2A1, ATP2A2, ATP2A3, ATP2B1, ATP2B2, ATP2B3, ATP2B4, ATP2C1, ATP2C2, ATP4A, ATP4B, ATP5F1A, ATP5F1B, ATP5F1C, ATP5F1D, ATP5F1E, ATP5MC1, ATP5MC2, ATP5MC3, ATP5ME, ATP5MF, ATP5MG, ATP5PB, ATP5PD, ATP5PF, ATP5PO, ATP6AP1, ATP6V0A1, ATP6V0A2, ATP6V0A4, ATP6V0B, ATP6V0C, ATP6V0D1, ATP6V0D2, ATP6V1H, AUH, AWAT1, AWAT2, AZIN2, B3GALNT1, B3GALT1, B3GALT2, B3GALT4, B3GALT5, B3GLCT, B3GNT2, B3GNT3, B3GNT4, B3GNT5, B3GNT6, B3GNT7, B3GNT8, B3GNT9, B4GALT1, B4GALT2, B4GALT3, B4GALT4, B4GALT5, B4GALT6, B4GALT7, B4GAT1, BBOX1, BCAP31, BCAT1, BCAT2, BCDIN3D, BCHE, BCKDHA, BCKDHB, BCO1, BCO2, BDH1, BHMT2, BLVRB, BPGM, BPNT1, BPNT2, BSCL2, BTD, BUD23, CA1, CA12, CA13, CA14, CA2, CA3, CA4, CA5A, CA5B, CA6, CA7, CA8, CA9, CAD, CANT1, CAPN3, CARM1, CARS1, CARS2, CAT, CBR4, CBS, CCNI, CD36, CDA, CDIPT, CDO1, CDS1, CDS2, CEL, CELSR3, CEPT1, CERK, CERS2, CERS3, CERS4, CERS5, CERS6, CERT1, CES1, CES2, CES3, CES5A, CFAP410, CHAT, CHDH, CHI3L1, CHIA, CHIT1, CHKA, CHKB, CHPT1, CHST10, CHST2, CHST4, CHST5, CHST6, CHST7, CHST8, CHST9, CIDEA, CKB, CKM, CKMT1A, CKMT1B, CKMT2, CLC, CMAS, CMPK1, CMTR1, CMTR2, CNDP1, CNDP2, COASY, COPA, COPB1, COPB2, COPE, COPG1, COPG2, COQ2, COQ3, COQ5, COQ6, COQ7, COX10, COX15, COX17, COX4I1, COX4I2, COX5A, COX5B, COX6A1, COX6A2, COX6B1, COX6B2, COX6C, COX7A1, COX7A2, COX7A2L, COX7C, COX8A, COXFA4, COXFA4L2, CP, CPA1, CPA2, CPA3, CPA5, CPA6, CPOX, CPS1, CPT1A, CPT1B, CPT1C, CPT2, CRAT, CRCP, CRISP3, CRLS1, CROT, CS, CSAD, CSNK1G2, CTBP1, CTH, CTPS1, CTPS2, CYB5D1, CYB5R1, CYB5R2, CYB5R3, CYB5R4, CYB5R5, CYBRD1, CYC1, CYP11A1, CYP19A1, CYP24A1, CYP26A1, CYP27A1, CYP27B1, CYP2A13, CYP2A6, CYP2A7, CYP2B6, CYP2C18, CYP2C19, CYP2C8, CYP2C9, CYP2D6, CYP2E1, CYP2F1, CYP2J2, CYP2R1, CYP2S1, CYP2U1, CYP3A4, CYP3A43, CYP3A5, CYP4A11, CYP4A22, CYP4B1, CYP4F11, CYP4F12, CYP4F2, CYP4F22, CYP4F3, CYP4F8, CYP4V2, CYP4X1, CYP4Z1, DAGLA, DAGLB, DAO, DARS1, DARS2, DBH, DBI, DBP, DBT, DCTD, DCXR, DDAH1, DDAH2, DDC, DDO, DEGS1, DEGS2, DERA, DGAT1, DGAT2, DGAT2L6, DGKA, DGKB, DGKD, DGKE, DGKG, DGKH, DGKI, DGKQ, DGKZ, DHCR7, DHDDS, DHDH, DHFR, DHFR2, DHODH, DHPS, DHRS2, DHRS3, DHRS4, DHRS4L2, DHRS9, DHTKD1, DLAT, DLD, DLST, DLX4, DMGDH, DNM1, DNM1L, DNM2, DNM3, DOT1L, DPEP1, DPEP2, DPEP3, DPYD, DPYS, DPYSL2, DPYSL3, DTYMK, DUOX1, DUOX2, DUSP11, DUSP9, DUT, EARS2, ECE2, ECH1, ECHDC2, ECHS1, ECI1, ECI2, EEF1A1, EEF1A2, EEF1AKMT1, EEF1AKMT2, EEF2, EFL1, EHHADH, EHMT1, EHMT2, EIF4EBP3, ELOVL1, ELOVL2, ELOVL3, ELOVL4, ELOVL5, ELOVL6, ELOVL7, EMG1, ENO1, ENO2, ENO3, ENOPH1, ENTPD4, ENTPD5, ENTPD6, EPHX1, EPRS1, EPX, ESCO1, ESCO2, ESD, ETFA, ETFB, ETFDH, ETNK1, ETNK2, ETNPPL, EZH1, EZH2, FAAH, FAAH2, FABP1, FABP12, FABP3, FABP4, FABP5, FABP6, FABP7, FABP9, FADS1, FADS2, FADS3, FAH, FAM20B, FAR1, FAR2, FARS2, FARSA, FARSB, FASN, FAXDC2, FBL, FBLL1, FBP1, FBP2, FDPS, FDXR, FECH, FGGY, FH, FHIT, FIG4, FITM1, FITM2, FLAD1, FMO1, FMO2, FMO3, FMO4, FMO5, FOSL1, FPGS, FTH1, FTMT, FTSJ1, FTSJ3, FUT3, FUT4, FUT5, FUT6, FUT7, FUT9, FXN, G6PC1, G6PC2, G6PC3, G6PD, GAD1, GAD2, GALE, GALK2, GALM, GALNT7, GALNTL5, GALT, GANC, GAPDH, GAPDHS, GARS1, GART, GBA1, GBA2, GBA3, GBE1, GCAT, GCDH, GCH1, GCK, GCLC, GCLM, GCSH, GDA, GDE1, GFM1, GFM2, GFPT1, GFPT2, GFUS, GGACT, GGCT, GGH, GGPS1, GGT1, GGT5, GGT7, GGTLC2, GK, GK2, GK3, GK5, GLA, GLB1, GLB1L, GLDC, GLO1, GLOD4, GLRX, GLRX2, GLS, GLS2, GLTP, GLUD1, GLUD2, GLUL, GLYAT, GLYATL1, GLYATL2, GLYATL3, GLYCTK, GMDS, GMPPA, GMPPB, GMPS, GNMT, GNPAT, GNPDA1, GNPDA2, GNPNAT1, GOT1, GOT1L1, GOT2, GPAM, GPAT2, GPAT3, GPAT4, GPCPD1, GPD1, GPD1L, GPD2, GPHN, GPI, GPT, GPT2, GPX1, GPX4, GPX5, GPX7, GPX8, GRHPR, GRK2, GRK3, GSR, GSS, GSTA3, GSTM1, GSTM2, GSTM3, GSTM4, GSTM5, GSTO1, GSTO2, GSTP1, GSTT2, GSTT2B, GSTZ1, GUCY1A1, GUCY1A2, GUCY1B1, GUCY2C, GUCY2D, GUCY2F, GUK1, GUSB, GYG1, GYG2, GYS1, GYS2, H6PD, HACD1, HACD2, HACD3, HACD4, HACL1, HADHA, HADHB, HAGH, HAGHL, HAO1, HAO2, HARS1, HARS2, HAS1, HAS2, HAS3, HCCS, HCN3, HDC, HDLBP, HEMK1, HEMK2, HEPH, HEXA, HEXB, HEXD, HGD, HHAT, HIBADH, HIBCH, HIF1A, HIGD2A, HK1, HK2, HK3, HKDC1, HLCS, HMBS, HMGCL, HMGCLL1, HMGCR, HMGCS1, HMGCS2, HMOX1, HMOX2, HPD, HPGD, HPGDS, HPS3, HS2ST1, HS6ST1, HS6ST2, HS6ST3, HSD11B2, HSD17B10, HSD17B11, HSD17B12, HSD17B14, HSD17B2, HSD17B3, HSD17B4, HSD17B6, HSD17B8, HSD3B1, HSD3B2, HSD3B7, HSPG2, HYI, HYKK, IARS1, IARS2, IDH1, IDH2, IDH3A, IDH3B, IDH3G, IDI1, IDI2, IDS, IDUA, IK, IMPA1, IMPA2, IMPDH1, IMPDH2, INPP1, INPP4A, INPP4B, INPP5A, INPP5B, INPP5E, INPP5F, INPP5J, INPP5K, IP6K1, IP6K2, IP6K3, IPMK, IPPK, IREB2, ISYNA1, ITPA, ITPKA, ITPKB, ITPKC, IVD, KANK1, KANSL3, KARS1, KDSR, KHK, KIAA0319, KL, KLK1, KLK2, KMO, KMT2A, KMT2C, KMT2D, KMT2E, KMT5A, KMT5B, KMT5C, KPNA6, KYAT1, KYAT3, L1CAM, L2HGDH, LALBA, LAP3, LARS1, LARS2, LBR, LCAT, LCLAT1, LCMT1, LCMT2, LCT, LDHA, LDHAL6A, LDHAL6B, LDHB, LDHC, LDHD, LDLR, LGALS13, LHPP, LIAS, LIPA, LIPC, LIPE, LIPF, LIPG, LIPT1, LIPT2, LPCAT1, LPCAT2, LPCAT3, LPCAT4, LPIN1, LPIN2, LPIN3, LPL, LPO, LTA4H, LYPLA1, LYPLA2, LYZL1, MAGEA2B, MAOA, MAOB, MARS1, MARS2, MAT1A, MAT2A, MAT2B, MBOAT1, MBOAT2, MBOAT4, MBOAT7, MCAT, MCCC1, MCCC2, MDH1, MDH2, ME1, ME2, ME3, MECR, MEPCE, METTL1, METTL13, METTL14, METTL15, METTL16, METTL17, METTL18, METTL21A, METTL22, METTL23, METTL2A, METTL2B, METTL3, METTL4, METTL5, METTL6, METTL8, MGAT4D, MGST1, MIA3, MINPP1, MIOX, MOCS1, MOCS2, MOGAT1, MOGAT2, MOGAT3, MOXD1, MPC1, MPC1L, MPC2, MPI, MPO, MRI1, MRM2, MRM3, MRPL58, MSMO1, MSRA, MTAP, MTFMT, MTHFD1, MTHFD1L, MTHFD2, MTHFD2L, MTHFR, MTHFS, MTM1, MTMR1, MTMR12, MTMR14, MTMR2, MTMR6, MTMR7, MTMR8, MTPAP, MTR, MTREX, MTRR, MVD, MVK, MYBBP1A, MYO5B, NAA10, NAA11, NAA15, NAA20, NAA30, NAA40, NAA50, NAA60, NAA80, NADK, NADK2, NADSYN1, NAE1, NAGA, NAGK, NANP, NANS, NAPRT, NARS1, NARS2, NAT10, NAT9, NDST1, NDST2, NDST3, NDST4, NDUFA1, NDUFA10, NDUFA11, NDUFA12, NDUFA13, NDUFA2, NDUFA5, NDUFA6, NDUFA8, NDUFA9, NDUFAB1, NDUFAF5, NDUFB1, NDUFB10, NDUFB11, NDUFB2, NDUFB3, NDUFB4, NDUFB5, NDUFB7, NDUFB8, NDUFB9, NDUFC2, NDUFS1, NDUFS2, NDUFS3, NDUFS4, NDUFS5, NDUFS6, NDUFS7, NDUFS8, NDUFV1, NDUFV2, NIT2, NLN, NME1, NME1-NME2, NME2, NME3, NME4, NME5, NME6, NME7, NMNAT1, NMNAT2, NMNAT3, NMRK1, NMRK2, NOL9, NOP2, NOS1, NOS2, NOS3, NPC1, NPC1L1, NPEPPS, NPR1, NPR2, NSD1, NSD2, NSD3, NSDHL, NSUN3, NSUN4, NSUN5, NSUN6, NSUN7, NT5C2, NT5C3A, NT5C3B, NT5DC3, NT5E, NTAN1, NTAQ1, NTPCR, NUDT10, NUDT11, NUDT14, NUDT2, NUDT4, NUDT9, NUP107, NUP133, NUP153, NUP155, NUP160, NUP188, NUP205, NUP210, NUP210L, NUP214, NUP35, NUP37, NUP42, NUP43, NUP50, NUP54, NUP58, NUP62, NUP62CL, NUP85, NUP88, NUP93, NUP98, OARD1, OAT, OCA2, OCRL, ODC1, OGDH, OGDHL, OGT, OPLAH, OXCT1, OXCT2, OXSM, P4HA1, P4HA2, P4HA3, P4HB, PAFAH1B1, PAFAH1B2, PAFAH1B3, PAH, PAICS, PANK1, PANK2, PANK3, PANK4, PAOX, PAPOLA, PAPOLB, PAPOLG, PAPSS1, PAPSS2, PARP1, PARP16, PARS2, PC, PCBD1, PCBD2, PCCA, PCK1, PCK2, PCYT1A, PCYT1B, PCYT2, PDE10A, PDE11A, PDE1A, PDE1B, PDE1C, PDE2A, PDE4A, PDE4B, PDE4C, PDE4D, PDE5A, PDE6A, PDE6B, PDE6C, PDE6D, PDE7A, PDE7B, PDE8A, PDE8B, PDE9A, PDHA1, PDHA2, PDHB, PDHX, PDIA2, PDIA3, PDIA4, PDIA5, PDIA6, PDPR, PDSS1, PDSS2, PDXK, PDXP, PDZD4, PFAS, PFKFB1, PFKFB2, PFKFB3, PFKFB4, PFKL, PFKM, PFKP, PGAM1, PGAM2, PGAM4, PGD, PGGHG, PGK1, PGK2, PGLS, PGLYRP1, PGLYRP2, PGLYRP3, PGLYRP4, PGM1, PGM2, PGM2L1, PGM3, PGM5, PGP, PGS1, PHGDH, PHOSPHO1, PHOSPHO2, PHPT1, PHYKPL, PI4K2A, PI4K2B, PI4KA, PI4KB, PIGB, PIGM, PIGV, PIGZ, PIK3C2A, PIK3C2B, PIK3C2G, PIK3C3, PIK3CA, PIK3CB, PIK3CD, PIK3CG, PIK3R1, PIK3R2, PIK3R3, PIKFYVE, PIP4K2A, PIP4K2C, PIP4P1, PIP4P2, PIP5K1A, PIP5K1B, PIP5K1C, PIP5KL1, PISD, PKLR, PKM, PLA2G10, PLA2G12A, PLA2G12B, PLA2G15, PLA2G1B, PLA2G2A, PLA2G2C, PLA2G2D, PLA2G2E, PLA2G2F, PLA2G3, PLA2G4B, PLA2G5, PLA2G6, PLB1, PLCB1, PLCB2, PLCB3, PLCB4, PLCD1, PLCG1, PLCG2, PLCXD2, PLD1, PLD2, PLD3, PLD4, PLD6, PLIN1, PLIN2, PLIN3, PLPBP, PLPP1, PLPP2, PLPP3, PLPP4, PLPP5, PLPP6, PLPP7, PLPPR2, PLPPR3, PLPPR4, PLPPR5, PLXNB3, PMM1, PMM2, PMPCA, PMVK, PNCK, PNKP, PNLIP, PNLIPRP1, PNLIPRP3, PNP, PNPLA2, PNPLA3, PNPLA6, PNPLA7, PNPO, PNPT1, POFUT3, POFUT4, POGLUT1, POLA1, POLA2, POLD1, POLD2, POLE, POLE2, POLE3, POLE4, POLG, POLG2, POLH, POLI, POLQ, POLR1A, POLR1B, POLR1C, POLR1D, POLR1E, POLR1H, POLR2A, POLR2B, POLR2C, POLR2D, POLR2E, POLR2F, POLR2G, POLR2H, POLR2I, POLR2J, POLR2K, POLR2L, POLR3A, POLR3B, POLR3C, POLR3D, POLR3E, POLR3F, POLR3G, POLR3GL, POLR3H, POLR3K, POLRMT, PORCN, PPA1, PPA2, PPAT, PPCDC, PPCS, PPIP5K1, PPIP5K2, PPM1L, PPOX, PPP1CA, PPP1CB, PPP1CC, PPP1R3B, PPP1R3C, PPT1, PPT2, PRDX1, PRDX2, PRDX3, PRDX5, PRDX6, PRKACA, PRKACB, PRKACG, PRKD1, PRMT1, PRMT2, PRMT3, PRMT5, PRMT6, PRMT7, PRMT8, PRODH, PRODH2, PRPF31, PRPS1, PRPS1L1, PRPS2, PRUNE1, PSAT1, PSPH, PTDSS1, PTDSS2, PTEN, PTGES, PTGES2, PTGES3, PTGS1, PTGS2, PTRH2, PTS, PXDN, PXDNL, PXYLP1, PYCR1, PYCR2, PYCR3, PYGB, PYGL, PYGM, QARS1, QDPR, QTRT1, QTRT2, RAD1, RAD9A, RANBP2, RARS1, RARS2, RBKS, RBP1, RBP2, RCL1, RDH10, RDH11, RDH12, RDH13, RDH14, RDH16, RDH5, RDH8, REV3L, RFC5, RFK, RHAG, RHBG, RHCG, RLBP1, RNF123, RNGTT, RNMT, RPE, RPE65, RPIA, RPL36A, RPP14, RRM1, RRM2, RRM2B, RRP8, RTCA, RWDD2A, SACM1L, SAP130, SAPCD1, SARDH, SARS1, SARS2, SAT1, SAT2, SATL1, SCARB1, SCCPDH, SCD, SCD5, SCP2, SDC1, SDHA, SDHB, SDHC, SDHD, SDR16C5, SDR42E1, SDR42E2, SDR9C7, SEC11A, SEC11C, SELENOI, SEPHS1, SEPHS2, SETD1A, SETD1B, SETD2, SETD5, SETDB1, SETDB2, SETMAR, SFXN3, SGMS1, SGMS2, SGPL1, SH3BP1, SH3GLB1, SHMT1, SHMT2, SIRT1, SIRT2, SIRT3, SIRT6, SIRT7, SLC10A1, SLC10A2, SLC10A6, SLC11A1, SLC11A2, SLC12A1, SLC12A2, SLC12A3, SLC12A4, SLC12A5, SLC12A6, SLC12A7, SLC13A1, SLC13A2, SLC13A3, SLC13A4, SLC13A5, SLC15A1, SLC15A2, SLC16A1, SLC16A10, SLC16A12, SLC16A13, SLC16A2, SLC16A3, SLC16A4, SLC16A5, SLC16A6, SLC16A7, SLC16A8, SLC16A9, SLC17A1, SLC17A2, SLC17A3, SLC17A4, SLC17A5, SLC17A6, SLC17A7, SLC17A8, SLC18A1, SLC18A2, SLC18A3, SLC19A1, SLC19A2, SLC19A3, SLC1A1, SLC1A2, SLC1A3, SLC1A4, SLC1A5, SLC1A6, SLC1A7, SLC20A1, SLC20A2, SLC22A1, SLC22A11, SLC22A12, SLC22A15, SLC22A16, SLC22A2, SLC22A3, SLC22A4, SLC22A5, SLC22A6, SLC22A7, SLC22A8, SLC22A9, SLC23A1, SLC23A2, SLC24A1, SLC24A2, SLC24A3, SLC24A4, SLC24A5, SLC25A1, SLC25A10, SLC25A11, SLC25A12, SLC25A13, SLC25A14, SLC25A15, SLC25A16, SLC25A17, SLC25A18, SLC25A19, SLC25A2, SLC25A20, SLC25A21, SLC25A22, SLC25A26, SLC25A27, SLC25A28, SLC25A29, SLC25A3, SLC25A37, SLC25A4, SLC25A5, SLC25A6, SLC26A1, SLC26A11, SLC26A2, SLC26A3, SLC26A4, SLC26A6, SLC26A7, SLC26A8, SLC26A9, SLC27A1, SLC27A2, SLC27A3, SLC27A4, SLC27A5, SLC27A6, SLC28A1, SLC28A2, SLC28A3, SLC29A1, SLC29A2, SLC29A3, SLC29A4, SLC2A1, SLC2A10, SLC2A11, SLC2A12, SLC2A13, SLC2A14, SLC2A2, SLC2A3, SLC2A4, SLC2A5, SLC2A6, SLC2A7, SLC2A8, SLC2A9, SLC30A1, SLC30A7, SLC32A1, SLC33A1, SLC35A1, SLC35A2, SLC35A3, SLC35B2, SLC35B4, SLC35C1, SLC35D1, SLC35D2, SLC36A1, SLC36A2, SLC36A3, SLC36A4, SLC37A1, SLC38A1, SLC38A2, SLC38A3, SLC38A4, SLC39A1, SLC39A10, SLC39A14, SLC39A2, SLC39A3, SLC39A4, SLC39A5, SLC39A6, SLC39A7, SLC39A8, SLC3A1, SLC3A2, SLC44A1, SLC44A2, SLC44A3, SLC44A4, SLC44A5, SLC46A1, SLC4A1, SLC4A10, SLC4A2, SLC4A3, SLC4A4, SLC4A5, SLC4A7, SLC4A8, SLC4A9, SLC51A, SLC5A1, SLC5A10, SLC5A11, SLC5A12, SLC5A2, SLC5A3, SLC5A5, SLC5A6, SLC5A7, SLC5A8, SLC5A9, SLC6A1, SLC6A11, SLC6A12, SLC6A13, SLC6A15, SLC6A18, SLC6A19, SLC6A2, SLC6A20, SLC6A3, SLC6A4, SLC6A5, SLC6A6, SLC6A7, SLC6A8, SLC6A9, SLC7A1, SLC7A10, SLC7A11, SLC7A2, SLC7A3, SLC7A5, SLC7A6, SLC7A7, SLC7A8, SLC7A9, SLC8A1, SLC8A2, SLC8A3, SLC8B1, SLC9A1, SLC9A2, SLC9A3, SLC9A4, SLC9A5, SLC9A7, SLC9A8, SLC9A9, SLCO1A2, SLCO1B1, SLCO1B3, SLCO1C1, SLCO2A1, SLCO2B1, SLCO3A1, SLCO4A1, SMOX, SMPD1, SMPD2, SMPD4, SMS, SMYD2, SMYD3, SOAT1, SOAT2, SOD1, SOD3, SORD, SPCS1, SPCS2, SPCS3, SPHK1, SPHK2, SPR, SPTLC1, SPTLC2, SPTLC3, SPTSSA, SPTSSB, SRD5A3, SRM, SRPK3, SRR, SSR4, ST6GALNAC5, ST6GALNAC6, STARD3, STT3A, STT3B, SUCLA2, SUCLG1, SUCLG2, SULT1A1, SULT1A2, SULT1A3, SULT1A4, SULT1B1, SULT1C2, SULT1C4, SULT1E1, SULT2A1, SULT2B1, SULT4A1, SUOX, SUV39H1, SUV39H2, SYNJ1, SYNJ2, TALDO1, TARBP1, TARS1, TARS2, TARS3, TAT, TBCB, TBXAS1, TCIRG1, TDO2, TECR, TECRL, TENT2, TENT4A, TFB1M, TFB2M, TGS1, TH, THOP1, TK2, TKT, TKTL1, TKTL2, TM7SF2, TMLHE, TMX3, TNKS, TNKS2, TNRC6B, TNS2, TPH1, TPH2, TPI1, TPK1, TPO, TPSAB1, TRDMT1, TREH, TREX1, TREX2, TRHDE, TRIT1, TRMT1, TRMT10A, TRMT10B, TRMT10C, TRMT11, TRMT13, TRMT1L, TRMT9B, TRMU, TRNT1, TRPM2, TUFM, TUT1, TUT4, TXN, TXNRD1, TXNRD2, TXNRD3, TYMS, UAP1, UAP1L1, UBIAD1, UCK1, UCK2, UCKL1, UCP2, UEVLD, UGCG, UGDH, UGGT1, UGGT2, UGP2, UGT1A1, UGT1A10, UGT1A4, UGT1A6, UGT1A7, UGT1A8, UGT1A9, UGT2A3, UGT2B10, UGT2B11, UGT2B15, UGT2B17, UGT2B28, UGT2B4, UGT2B7, UGT3A1, UGT3A2, UGT8, UMPS, UPB1, UPP1, UPP2, UPRT, UQCR10, UQCR11, UQCRB, UQCRC1, UQCRC2, UQCRFS1, UQCRH, UQCRQ, UROD, UROS, UST, UXS1, VAPA, VAPB, VARS1, VARS2, VKORC1, VNN1, VNN2, VPS29, WARS1, WARS2, WWOX, XDH, XPO6, XPO7, XYLB, YARS1, YARS2, YKT6, ZDHHC1, ZDHHC11, ZDHHC11B, ZDHHC13, ZDHHC14, ZDHHC15, ZDHHC16, ZDHHC17, ZDHHC18, ZDHHC2, ZDHHC20, ZDHHC21, ZDHHC22, ZDHHC23, ZDHHC24, ZDHHC3, ZDHHC4, ZDHHC5, ZDHHC6, ZDHHC7, ZDHHC8, ZDHHC9
